Paper: PMC12211298
Gene lists read by software from the paper's tables and supplementary files (Rummagene). Names were converted to human gene symbols, whatever the organism studied; row order is not kept.

Column: 40104_2025_1227_MOESM1_ESM.docx-0-Genes
Genes (7): SLC5A1, SLC15A1, SLC16A1, TJP1, FFAR2, SLC6A19, CLDN3
